Paper: PMC11985509 (part 1 of 3)
Gene lists read by software from the paper's tables and supplementary files (Rummagene). Names were converted to human gene symbols, whatever the organism studied; row order is not kept.

Column: 41467_2025_58704_MOESM3_ESM.xlsx-potential_targets-Unnamed_1
Genes (218): PAIP2, CDC42, TARBP2, H1-1, TYSND1, RAB22A, CKS2, EEF1A2, SRR, EHD2, RBMXL1, CLTA, NOP16, HUS1, AGFG2, MED13L, RPL29, MAPKAPK3, ERO1B, ACYP1, PAXBP1, CHMP4B, PCBP2, FANCL, RTCA, CNPY2, DYNLT1, DSG1, DICER1, WIPF1, TRIM5, CRTC2, EIF4ENIF1, ADAR, EIF2S3, PSMD9, MRPL20, CAT, DBI, DHX9, SIK3, AZI2, WDR82, DYNC1I2, DSTN, FCHSD2, NANP, RPS15, TGOLN2, PMM1, AP5S1, SH3PXD2B, METAP2, SASS6, PCBP1, ATP6V0D1, RTF2, RIMKLB, S100P, SOS1, MAN2C1, BLOC1S5, NCAPH2, RPL4, NOP56, OSBPL10, OAS3, DDX18, ZNF703, LYSMD2, ISCU, UTP20, TRAFD1, SSX2, STRBP, CHURC1, MRPL4, KRR1, ANLN, ILF3, STC2, NKIRAS2, NGDN, NME2, RPS13, FAM120A, PRKRA, PXN, MEA1, ZFR, NEU1, CWF19L2, DHX30, RFXAP, SNX18, EP400, RASAL2, ZDHHC5, ZNF503, ARPC2, SIK2, AGTPBP1, VPS29, DDX24, YIPF3, COBL, HNRNPA1, ZFAND6, RNF146, PTPN18, FKBP9, PHPT1, SDF2, MAPRE2, RBMS1, LSM4, BMS1, ZNF385A, RBM8A, RIOX2, RPS4X, KRI1, SACK1H, ATRIP, PROSER2, TOP2A, UNC119, NAT10, CDCA3, GTF3A, ADARB1, FNBP1L, STAU1, FAM169A, NCAPG2, ILF2, SRP19, MED13, ARR3, SRFBP1, STAU2, CDK13, NIP7, LCMT2, UBL5, TUBGCP4, PTMA, PDZD11, YY1, DIAPH3, GTPBP4, ZNF346, TPM4, PARP2, NOP9, PPIL1, BAZ1B, FHL2, LMAN2, TRIOBP, MAGEB2, PEA15, MTDH, NKRF, IST1, RAB11FIP1, CBX1, NOLC1, ZNFX1, RPS23, ERCC2, MYBBP1A, BORCS8, FABP3, QKI, MRPS9, APOL2, RECQL4, RPL38, RAD51, HNRNPK, DYM, ASF1A, CRIP1, DTNBP1, HINT1, NPM3, C8orf33, UBXN1, ZRANB2, CTU1, EIF2AK2, ARID2, RPL19, CKS1B, PARP1, CCND3, UTP18, FANCI, C1orf167, RILPL1, FHL1, PHOSPHO1, PDSS1, ZNF787, BLM, DNAJC8, FKBP3, USP38, PPP1R2, SPINDOC, RRAGA, SRRM1, REL, SNX3, PROSER1, MARCOL, RPL13A

Column: 41467_2025_58704_MOESM6_ESM.xlsx-dsRNA_gene_list-Unnamed_1
Genes (446): PLAC9, MTMR6, TBC1D19, LRRC28, ELP4, GPRASP1, NR2E3, PPP1R12B, RNF125, STXBP4, PCDHGA6, EYS, RAB2B, RNFT2, MINDY1, TUBD1, BBS9, RERG, BICRA, SETD7, PCDHGA7, MOSPD1, XIAP, UBE2A, ALKAL2, KLHL5, SEC22C, SLC35F5, SCGB2B2, DSN1, TMEM170B, AGO3, SDHAF4, ARHGAP28, RNF24, RGL1, RBBP9, RSPH3, NBPF15, ASTE1, NBPF8, SYTL3, GIPC3, GSDME, INIP, GINS1, FAM169A, CA5B, ACTR8, AHCYL1, ARMC8, SPDYE21, HPS3, TMED5, ANKRD16, PAQR5, NBPF12, ZNF486, NBPF11, ZNF562, FOXN2, SLFN12, ZNF570, HACD4, GRAMD1C, CDKL1, PCDHGB5, MAPK6, CUL5, STK26, MGAT4A, DENND1B, SLC5A4, ZNF708, TPD52, SPRY3, KLHL27, HOXD12, PTBP3, SEC23A, EMB, PXMP4, UBXN2A, XPO7, ADAP2, NBPF10, SPOPL, CRYZL1, CHEK1, ATMIN, CFAP69, AP3S2, EPB41L5, PHAX, TNFAIP1, ASAP1, ONECUT2, BIRC2, ARL6IP4, THEM4, WDR41, NPIPB13, ZNF808, NT5E, HOXC8, KCTD14, MSL3, HTR1D, DDI2, ZNF836, ZNF483, PPM1K, HOOK3, ARL6IP6, FKBP14, ZNF560, ATF2, CLDN2, SDCBP, OR10A5, SEPTIN3, PURG, HECTD2, HINT3, STARD4, TSSK6, MBTPS2, HMGN4, DMAC2L, EIF2AK2, EXOSC2, SCUBE3, MLANA, RIPOR3, ZNF101, MED31, GRIK1, RANBP17, HAUS2, SNRNP48, MREG, SATL1, METTL16, RBM43, VGLL3, BTBD3, OSGIN2, DCAF16, RAD51B, VPS41, UBASH3B, SPDYE18, EFCAB13, GSK3B, LPP, ANXA9, METTL8, IGIP, WDR86, VIL1, NCKAP1, FOXO1, MED18, PLCB1, WWTR1, UVRAG, AMOT, NUTM2A, ZNF432, ABHD18, ZNF28, HDHD2, ASTN2, CA3, ZNF674, ZSWIM1, PIK3CB, EIF5A2, UBE2Q2, SEC14L4, NICN1, ATP2C2, KATNBL1, RAP2C, ARFIP1, IDE, PLCD4, OPA3, CMYA5, NBPF9, PTPN4, ZNF329, RPIA, CDC42, USP1, WASF1, MRPS16, GPR137C, CBFA2T2, OTUB2, TXLNG, SLC30A4, KRABD2, HIF1A, BLOC1S5, YWHAZ, TMEM170A, PKNOX2, PEX26, ZDHHC2, TMEM263, SLC51A, SPDYA, GNRH1, LZIC, NBPF6, TSHZ2, RAB2A, SNX7, TMPO, VAC14, SUPT20H, PCDHGB6, ZNF8, SPDYE2, HYCC2, CSNK1A1, LPAR6, SH3GLB2, TGFBR1, SOCS4, FAABTP, IVNS1ABP, FAM8A1, DNAJB9, XK, TXNRD3, STEEP1, FEZ2, TCF7, PEX13, RRM2B, APOOL, SLC12A6, KANSL1L, MARF1, TENT2, MRFAP1, LYPLA1, RNF115, KCNH4, ZNF578, NBPF14, DAP, ZNF121, GNAI1, OCLN, CLIC4, GLRB, RPS6KA5, BEND7, L3MBTL3, MSH3, ABCB9, PIGH, SERPINE3, ERI1, SPATA31H1, SNX14, CENPI, ZNF623, SLC6A16, DENND6A, MBNL2, TPST2, OIP5, SCOC, GPR157, PTPRO, ARR3, LNPK, ARPC5, AMMECR1, QKI, MID2, BAG3, LDHAL6B, IDH3A, ZNF713, TRIM73, NBPF20, SMAD9, TCP11L2, CAP2, SNX4, SLC8A3, MICU2, CNOT6, ARL6, ZNF860, ZFP30, STAG3, CTDSP2, RNF10, ZNF557, GK5, ZNF573, NMNAT1, TTC19, SPDYE5, EFCAB14, CAMK2G, NEB, TPRG1, KCTD18, NBDY, GPRC5D, UBE3A, GTF2E2, SLC13A4, ZNF398, ST8SIA6, PSTK, APOBEC3C, ADAM21, ARPIN-AP3S2, USP37, ZNF417, SCMH1, L2HGDH, EXOC5, SPATA6L, MSS51, RANBP2, GPR75, NBPF3, C9orf153, NRIP3, CDC37L1, RUNDC3B, UBE2W, KICS2, GAREM1, RAP1GDS1, MAGT1, PPP1CB, FRMD5, GPR183, STON1, RIOK3, POLR2D, DORIP1, DCAF10, ERLEC1, NUPR2, H2BC14, TAF13, ARPP19, ZNF611, SGTB, ABHD6, TMOD3, ZDHHC20, APOL6, POT1, RALGPS2, KCNRG, BNIP3L, SLF2, DRC11, IFNGR1, PCDHGA2, ZNF845, ENPEP, DUSP18, C5orf24, ASB18, TCP11L1, SLC16A9, RB1, FITM2, TTC6, TCF12, GARIN1A, RNF14, MED13, CDC14B, INO80D, BSND, TRIM13, THAP1, CLDN22, ZNF844, SPDYE1, WASHC5, PDE1A, NEBL, HPGD, VPS35L, DCAF12, RTKN2, PGBD4, OSTM1, GHSR, COMMD7, ZNF780B, GLS, TMED7, RFTN1, PAN3, APBB2, RNF170, SIAH2, HACE1, ZNF175, SPATS2, CCDC32, BPNT1, SLC60A2, PECR, OGFRL1, FANCB, TIMM8A, MMGT1, MAP2K6, CD226, UBE3D, FBXO9, TAB3, ACER3, POLR2M, SYT1, TSNAX, FAM174A, GCNT4, RORA, MAP3K5, ABCB10, ATL3, RAB14, BOLL, MRAS, DNAJC30, WWP1, NRAS, COX18

Column: 41467_2025_58704_MOESM7_ESM.xlsx-ZNF385A_vs_WT-Unnamed_1
Genes (1167): TMPO, H1-0, SQSTM1, DDX3X, MYCBP2, EPB41L1, THOC5, NEURL4, RPL4, LRRC47, GTF2H2C, EIF2S3, SNRPD2, POLR2C, PRPF19, FLII, CCDC124, SNRNP200, TADA2B, GTF2E1, RPS25, ODF2, PHF10, TCEA3, EEF1D, KIF23, PSMD4, RPAP2, UTP4, PHTF1, FNDC3B, ANXA2, GTF3C3, H1-1, AATF, PPP1R12A, CDK12, HSPA9, NAT10, PPP2R2A, RBM14, BPTF, GRAMD2B, RPL18A, RTRAF, SRPRB, NAP1L1, LMNA, SACK1B, SPICE1, SMC3, JPH2, PHLDB2, CAPZA1, DIP2B, IFI16, PDIA6, DDX24, REPS2, GTF3C5, PARP1, MAGEB2, DPM1, CLK2, CCPG1, FUBP1, MPHOSPH10, CXCR4, RACGAP1, BACC1, RPL22, IMP4, EXOC5, RPL23, RBM26, DHX35, CDC20, IGF2BP1, CPLANE1, NCAPH2, USP7, H2AZ2, S100A10, RPS26, HADHA, AGTPBP1, SURF6, RSBN1L, ELOB, TBL2, AURKB, POLR1G, DSC1, NFIA, BCLAF1, CCT3, HSP90AB1, SYNE1, ARAF, CEP131, HDAC2, LRRC59, STON2, RPL28, AFG3L2, SERPINH1, MFAP1, PDCD2L, PGAM5, EEF1G, MED22, SQOR, RBMX2, EIF3C, DKC1, XRCC6, ATP5F1B, RPS3, PRC1, JUP, BUB3, TRIM28, DSG1, EIF2S2, PRPF6, DHX36, STEEP1, MED23, LAS1L, ENO1, ANKRD11, PRPF40A, TAF5, GTF2F2, RPL6, YWHAZ, KIF5B, DMD, FUS, SGPL1, KANK1, PELO, PRPF38B, MED8, PLCD3, PHF2, HNRNPH1, GTF3C1, POLR2M, RPL7, TSLIG3A, SON, SECISBP2L, BAIAP2L1, CCT2, CETN2, TPI1, METTL13, ATXN2L, SNRNP40, VIM, CPSF7, VANGL1, DEK, PDS5B, PHB1, DDX21, KAT7, ARHGAP23, TANC1, FNBP4, PSIP1, FXR1, POLR2H, ERCC6, SLC25A1, ESCO2, TAF2, GNL2, ANKZF1, PNPLA6, MAP4K4, XAB2, UQCRC2, UACA, TFRC, SDF2L1, ELOA, UTP3, SEC62, CDKN2AIP, LGALS1, MED29, SH3BP4, HOXA5, WTAP, GRWD1, TRA2A, RICTOR, MED16, TAF10, HEXIM1, RPS7, FMR1, TNRC6A, XRN2, EWSR1, GRAMD1A, NEK7, OSBPL6, AKAP9, PABPC4, EIF4ENIF1, PHF8, PHETA1, SLC27A4, KIF4A, S100A6, MAP4K3, PARD3, DDX17, U2SURP, EIF4A3, IQGAP1, TBC1D10B, EPB41L5, PFN1, ESF1, ATP5PO, MYO1B, SMARCC2, NFXL1, SRSF3, NHSL1, ATRX, MED6, PUM1, TECR, PRPF4, TSPYL1, ACIN1, TKT, RBM10, NOP58, LARP4, SF1, SRFBP1, SLC25A6, NDUFA9, HNRNPU, EIF3I, TRMT112, KARS1, NOL7, RPL12, NOC4L, SFSWAP, MED26, DNAJC30, CSNK2A2, LYAR, SAP30BP, AP2M1, GPATCH8, UBN1, TAF9B, TFPI, EIF5, POLR1A, ESYT2, RPL35, NOP56, EBNA1BP2, PRDX2, CTPS1, MED12, SPATA2, NAF1, MSN, GTF2F1, PES1, DDX54, EIF3L, HSPB1, GOLGB1, SRSF1, DDX5, TRAM1, ECT2, TULP3, DYNLRB1, MRPS12, CCDC86, RPS11, FAM133B, BRCA1, GATAD2B, NF2, ERLIN2, DARS1, C1orf174, SMAD2, RPS8, ANKRD50, RAVER1, SF3B2, TXLNA, THOC2, FAM32A, TSLIG3B, ANLN, EIF2B5, RPL19, NIFK, HNRNPA1, PRPF38A, MATR3, LDHA, PDE4DIP, PALS1, C1orf35, DDX42, CAVIN3, JUNB, RPL10, PRP4K, CDKL5, FIP1L1, LSM14A, TAF7, TAF1, PFKFB2, SLC25A3, MAP7, FAM76B, EIF4G2, MICU2, RSRC2, RBM33, SCAF8, NOP14, RPS19, WDR3, AIMP2, NPM1, PFKP, MTMR2, RPS27L, NOLC1, TJP1, HNRNPM, SMC2, PBXIP1, PQBP1, NOB1, HSP90AA1, RFC2, CAVIN1, KLF5, RTCB, KNOP1, FARSA, TFIP11, TBC1D30, PCBP1, SPOUT1, ZC3HAV1, PKP4, PCBP2, RPL38, AHNAK, ALPP, YTHDF2, CD2BP2, MAP2K7, CCDC88A, KIF14, NOL10, ERCC4, RPL15, HNRNPK, HSPD1, CISD3, ANKEF1, FAM13A, TADA3, CCT4, RFC1, CLIP2, EIF4E, MTDH, DDX41, ATP5F1C, MED9, EMD, WDR77, SFPQ, CTTN, STT3B, BOP1, TUFM, MYO5A, RPS6, NOSTRIN, BUD13, KPRP, OTUD3, TMA16, EXOC2, ZNF800, KPNA2, CDK11B, GALNT2, EIF3D, RPL9, CBX3, RBM17, NRDE2, ZBED5, CCDC12, RALBP1, OBSL1, GNL3, C2CD5, NUMA1, PSME3, SNX33, SRRT, TTLL11, ALDOA, TRIOBP, NCAPD3, GTPBP4, JPH1, SUPT7L, MSH6, PRDM10, SNRPD3, NTPCR, RUFY1, RPL26, U2AF1, EFCAB7, FARP2, KLHL7, RALGAPA1, RPL23A, DSP, OSBPL8, CIRSR, MRPL14, FUBP3, SRPK1, MAGOHB, PRPF3, HSP90B1, ERCC5, UFL1, KIFC3, HADHB, AP2A1, LSM12, FIBP, MYL6, RPSA, FARP1, THOC7, MYO6, MIDEAS, ARRB2, ISY1, SRP14, RPL24, CSNK1D, TDRD3, GPAM, GTPBP6, RBBP7, DDX52, DNTTIP2, ZMAT2, ANKRD12, SP110, HBS1L, BBX, EIF4B, DDX27, MTCL1, MED19, MAP4, KIF2A, MBNL1, RPL21, SENP2, MCRIP2, DYNC2I2, SBNO1, ATAD3B, PRPF8, DTX3L, PHRF1, AP3S1, YWHAQ, SNX9, DAB2IP, NGDN, STAU2, MKI67, ARG1, SRGAP1, BAG2, ATP5F1A, KTN1, PRKAA1, ZGPAT, MED17, MED28, TBC1D2, PSMA5, RPS3A, DTWD2, RPL26L1, MCM5, SNRNP27, DDX1, CETN3, PRRC2C, H2AC14, GTF2H1, NDUFA13, SCAF11, ACTL6A, TTC17, DDX23, ECM1, NONO, SMARCA4, GEMIN5, PLEKHF1, PTPN13, TXLNG, AQR, SELENOH, MYBBP1A, MAP7D1, RPL7A, ANKRD17, CC2D2A, TIMM44, SLX9, RPL11, PRRC2B, PRDX1, MCM7, UTP14A, SNRNP70, RPLP2, FAM50A, GULP1, RRP1B, RPLP0, RAD21, POLR2K, CEP78, SRSF7, SREK1, MAT2A, SLC25A10, OCRL, MAGED2, ATAD3A, PDIA3, LIN7C, RALGAPB, MED7, DDX60, CPSF6, YTHDC1, TPX2, CEP164, CCT8, ARHGAP10, EIF3E, PPFIA1, SLU7, HIGD1A, MLLT10, KHSRP, NSRP1, LTV1, THOC3, RSBN1, ZC3H11A, CALML5, CWF19L2, CABLES2, PCM1, CCDC174, URI1, OSBPL3, CLIC1, SRSF5, TYK2, ATP2A2, TADA1, HSPA8, PRMT5, HAUS8, CCT5, SEC16A, ASCC3, CSDE1, RPLP1, FAM111B, TGS1, SART1, TSC1, RAB11FIP2, PC, GKAP1, CKAP2, MTA2, RACK1, FBL, AP3B1, RSRC1, EXOC7, MYO10, RUVBL1, MCCC1, CFL1, DAXX, TAF4, EXOC4, FMNL3, CTNND1, FBN2, NFIC, PDIA5, NOC3L, SCAF1, CHERP, UBA1, IPPK, KSR1, ZMYM1, ANKHD1, CHD1, UBTF, NRG1, LSM14B, RAB8A, MED24, RAB34, ACACA, RPL10A, TRMT10C, PRKAR2A, CHD6, RPS18, PLK1, ASPH, PHLDA1, ISOC1, RIOK1, RBBP6, RAF1, TUBB4B, RRBP1, DDX60L, RPL32, TSPYL2, RRP12, RPAP3, HKDC1, DNAJC9, NELFE, MED31, PHF6, TUBB6, RPL3, CCDC59, THOC1, ZNF552, MED1, PABPC1, IFRD1, THOC6, RPS14, JAK1, PCNT, EXOC6, RAB11FIP5, MEPCE, TCOF1, DHX30, ATP5MF, RPS23, SNW1, H3C14, ZNF281, TNFAIP1, ZFP91, DNTTIP1, RCC2, SUPT20H, AP2B1, PRR11, FAM13B, CCN1, HTATSF1, TJP2, SACK1D, PRRC2A, AMPD2, NUSAP1, HMMR, AURKA, HSPA6, RPN1, XRCC5, FTSJ3, MED10, EIF3F, RPL27, SDAD1, NKTR, SRRM1, DDX10, REXO5, SF3B3, MOV10, REPS1, CAV1, DNAJC1, PFKM, UBAP2L, LDHB, WBP11, CKAP4, RPL34, RBM15, TMCC1, POF1B, PLEKHA2, PPIA, BCOR, SUPT3H, MINK1, CSRP1, TMEM131, RUVBL2, G3BP1, NOS1AP, CAT, EIF4A1, HNRNPC, RPS19BP1, NOM1, RPS10, MPRIP, SRSF6, MED27, DHRS7B, GAB2, FBXO45, RPL30, GTF2E2, LUC7L, ANKRD26, SUB1, TNFAIP2, GOLGA2, GPATCH4, KIF18B, SRPK2, SMOC1, IQCE, USP16, SRRM2, ZCCHC17, BAZ1A, CAMSAP2, PPP2R3B, ARHGEF2, PPIL3, SRSF11, CAPRIN1, SRSF4, SMARCB1, DSG2, PNO1, SF3B1, MARK3, ZRANB2, CDC6, THRAP3, CLTC, TAOK2, EEF2, TFAM, CHD2, MED21, TAOK3, RRP1, SCNN1D, SNU13, DDX49, UQCRQ, POLR1C, DGKD, HNRNPDL, ABCF1, RPS15A, BAIAP2, AGK, EIF3G, SEPTIN9, MNAT1, TAF13, MTREX, MAP7D2, TTK, RPS2, MELK, EP300, RPS20, TAF6, RPL13A, UQCRH, NHP2, C12orf57, RAE1, DIMT1, ARL6IP4, GFOD1, RPL37, TCEA1, C1orf226, NUFIP2, POLR2A, RPS12, RPL31, ZNF609, EXOC6B, NOP16, RBBP4, RFC3, TAF5L, MYO9B, PHGDH, COIL, EXOC3, CEP170, TCERG1, HSPA1A, FAM120A, MICU1, BRIX1, LARP1, DSTN, NKAPD1, MED4, POLR1E, IMP3, FEN1, SRSF10, SNTB2, EEF1E1, KHDRBS1, AGAP3, PPP2R1A, POLR2B, PFDN2, RPL5, NFKB2, DYNC2I1, HELLS, USP10, AHI1, TUBA4A, POLR2E, ATXN2, EDC4, TRIP4, UBAP2, NOPCHAP1, SLC25A11, SLC16A7, DNAJB6, TRIP12, MCTP2, RPL18, MED20, H2AC6, PRKCI, TPM4, SFI1, GIGYF2, POLR1B, UBA52, C12orf43, EIF3A, DIAPH3, CASC3, SUGP1, U2AF2, RPL27A, PHTF2, IPO7, NOL6, H1-5, MORF4L2, RPS16, CEP55, PPIL4, CWC25, ADAR, ARID2, HNRNPF, CDC5L, RPS13, TAF12, PUF60, ACSL3, UPF3B, UTP20, CSNK2A1, H1-4, SND1, SGO2, ELOC, TTLL7, NKIRAS2, PCF11, NHSL3, FABP5, SACK1H, MCCC2, KIF2C, GAPDH, MED30, RPS27, SERBP1, FRG1, RPS4X, SRSF2, GTF2H4, TANC2, BOD1L1, SLC16A1, CALM1, MYO1E, TRIO, SREK1IP1, HMGB1, SMARCC1, CACTIN, RASAL2, GPATCH1, NUCLEOLIN, ABI1, IARS1, RBM39, DDX46, MAP2K3, TAGLN2, AIMP1, SEC61B, ZC3H7A, H2BC14, MYO1C, PHB2, BCAS2, ARGLU1, SMC4, POLR2J, BMP2K, PAXBP1, CDC42BPB, DHX15, SRP9, TNRC6B, FXR2, TCP1, AKAP8, FLNA, ZC3H18, BRD7, SMARCA5, EXOC1, RPL37A, RPS9, NOP9, SGO1, CPS1, NOP53, RPL13, NUDT21, HMGXB4, MED11, EIF2S1, RPS24, EZR, ERCC3, MED15, DDX20, RNASEL, MED14, H4C9, NSUN2, DNAJA2, PNN, RPS5, H1-2, RAI14, IQGAP3, DDX18, MTMR1, TOP1, DCD, NOL12, POP1, YTHDF3, FMNL2, GNL3L, RPL17, POLDIP3, DHX38, FZD6, BRD9, PRKDC, RP9, RAD50, EIF5B, TBCCD1, GTF2H3, G3BP2, MAP7D3, NOSIP, TRA2B, AP3D1, YTHDC2, TNK1, NOL9, EEFSEC, SBSN, TMCC3, DDX47, UPF1, TAF15, UPF2, CDK5RAP2, IK, LPL, ZBTB1, ABCF2, DNAJA1, EIF3H, AHCTF1, RAN, PKM, PPP1R12C, AKAP17A, DHRS2, TAF3, SPTY2D1, ZNF385A, LUC7L2, NKAP, KLF16, SUGP2, NUMB, POLR1F, PIK3C2A, LUZP1, TMCO1, HNRNPUL1, RBM25, CCT6A, RPL8, SMARCE1, SRP68, PKP3, SBF1, YME1L1, AFF4, WDR48, DDX56, TARDBP, C19orf53, SLC25A5, TAF8, CCDC47, CPT1A, EPB41L4B, MED18, SLC7A5, SBF2, MCM3, CPEB4, USP6NL, CHD4, RPL14, RARS1, SMC1A, CCNT2, PLEC, CAAP1, PIP5K1A, MEAF6, AAK1, UNC45A, RPL36AL, ATP1A1, CCNT1, TRIM29, MYH9, SLFN11, DYNLL1, RAB11FIP1, GATAD2A, EFTUD2, GPKOW, COPA, ABCD3, TRRAP, SVIL, RNPS1, SYTL4, TOR4A, PTBP1, PINX1, EIF2B4, SPTBN1, ACADM, OTUD4, PTDSS1, EPRS1, OXA1L, TCF25, MORC2, ZNF207, CABLES1, SF3B5, DHX16, CLINT1, CDK1, LUC7L3, RPS17, CDK5, PHIP, PPIP5K2, CEP350, TSR1, PGK1, RPS27A, TAF7L, EIF3B, RPL29, PKP2, RBM27, NUMBL, ACTC1, MARS1, HSPA5, DHX9

Column: 41467_2025_58704_MOESM7_ESM.xlsx-ZNF385A_vs_NLS-Unnamed_1
Genes (1266): GTF2E2, SREK1IP1, JADE3, RPL38, GTF2H4, NUCLEOLIN, PINX1, POLR2K, TOX4, MACF1, FNBP4, SMC3, C12orf43, MED31, UPF1, TXLNA, PDE4DIP, TFCP2, DHX37, PDCD2, FTSJ3, THOC3, AMPD2, TCERG1, AP3D1, ANXA2, CSNK2A1, BCAS2, DDX54, NELFE, RPL27, NFIC, MYO9B, HNRNPM, SUPT7L, RAF1, DIAPH3, GTF2B, PPIL3, RPL17, HNRNPA1, UTP20, CALML5, NKAPD1, ATAD3A, RBM22, ARGLU1, THOC6, POLDIP3, POLR1G, EEF2, FBN2, HNRNPK, NUDT21, EIF3L, TJP1, TRIM29, SRFBP1, RPS3, LARP4, MRPS14, EPB41L1, PKM, CCNL1, TSR1, RPL14, SMARCC2, USP10, LRRC47, ESCO2, PHF8, CDKN2AIP, GEMIN5, PQBP1, U2AF2, DYNLL1, RPL23A, SUGP2, RSBN1, METTL13, PKP2, ATP5F1A, RPL29, PHF2, NDUFA9, LDHB, CCDC88A, ANLN, SRPRB, U2AF1, RPS7, MRPS22, NOC3L, DNAJC1, ZNF800, NEK7, TUBB4B, STEEP1, RPS23, GPAM, SNRNP70, NOL12, EIF3F, LARP1, XRCC5, RPS13, RPS24, ERC1, UACA, SREK1, PPIA, CGAS, EPRS1, MEPCE, SNRPD3, NUMB, NFXL1, MLLT10, UTP14A, SRPK1, ERCC5, H4C9, CCDC86, DIMT1, MPRIP, SENP2, NFKBIL1, GTF2H3, HLTF, POLR1E, NOSTRIN, FLII, TARDBP, MYO10, ERCC6, MED26, OTUD3, ZC3HAV1, MED11, TOPBP1, RNASEL, SLX9, ATXN2, NONO, PRPF19, C1orf226, EFTUD2, EDC4, SPTBN1, PAF1, MED10, NAT10, CAT, SNU13, HDGF, PHRF1, RSRC2, ELOC, DHX8, TFAM, ERCC3, GPATCH1, AURKB, SNTB2, SLC25A11, PARP1, WDR70, CDK5, CCDC124, PDS5A, MCM5, IFI16, HKDC1, NUFIP1, PCNT, DHX16, NUSAP1, SRRM2, SNRNP40, NOSIP, NCAPG2, ARMCX3, EIF3E, USP7, H3C14, ZCCHC17, TNFAIP2, DHX36, ZC3H11A, MAP7D2, PTBP1, LIN7C, SBNO1, PPP1R12C, CPEB4, SF3B5, SLC25A6, DDX21, RPS15A, GTF2F2, MAGEB2, AGTPBP1, MYH9, PKP4, C1orf174, SNX9, POLR2A, BUD13, ACTL6A, CPLANE1, TSC1, EPB41L4B, MOV10, MBD4, BAZ2B, ERCC2, SLFN11, IPO7, CDC42BPB, SLC25A10, SSRP1, PHLDB2, COIL, DHX35, TADA3, WBP11, DYNLRB1, RRP1B, TPM4, BRIX1, DHX15, PFDN2, AIMP2, SYTL4, SMARCE1, TRIO, ENO1, SUPT20H, LSM14B, MED16, TFRC, RBM15, NUMA1, SMNDC1, MRPL14, NRG1, SEC62, PRKAA1, TBCCD1, RTF2, KIF5B, NAP1L1, TMEM131, KIF22, RICTOR, TNRC6B, SEPTIN9, NHSL3, SRSF7, ISY1, RPS16, EIF3D, SRSF11, KHDRBS1, NAF1, MCM10, WDR87, LUC7L3, NOL9, RPL12, RRBP1, MTA1, SLC16A1, NSD2, MED9, FIP1L1, RBM26, TSPYL2, DDX60L, ATP5MF, DKC1, HTATSF1, U2SURP, ARID2, MED24, DDX23, AKAP17A, UBA52, ATP1A1, STK10, POLR2H, FZD6, KLF10, SGO1, ADNP, ATAD3B, TSLIG3B, MRPS7, RAVER1, RUFY1, LUC7L2, TJP2, KNOP1, WTAP, REPS1, RFC4, FIBP, ARG1, ISOC1, TMA16, NOP9, HNRNPH1, PTDSS1, KIF4A, RPL19, DAB2IP, CSNK1D, RPL23, REXO5, CHD8, KPNA1, IQCE, MRPS11, TBC1D2, TPX2, GNL3L, EIF2B5, MKI67, CBX3, TXLNG, RPL7, TAF15, MYL6, BBX, IQGAP3, HIGD1A, NSUN2, SACK1B, CCT2, EEF1D, SMARCD1, DSG1, RTCB, RPL7A, RPS17, ARHGAP23, PDIA3, EEFSEC, ESF1, CPSF6, SBF1, KIF20A, USP39, SBF2, USP16, PABPC4, RAD21, TAF12, RPL32, TBC1D10B, SF3B2, MED23, DCD, PRRC2C, PLCD3, RPLP0, TCEA3, OCRL, PTPN13, RBM10, PCF11, RUVBL2, RBM39, TRIM28, GTF2F1, PDCD2L, FMNL3, NSRP1, JUP, RBBP4, SMARCD2, PHB2, GKAP1, MED19, GIGYF2, OSBPL6, DSC1, LSG1, SNW1, HDAC2, PUF60, BOD1L1, JPT1, SMARCD3, CNP, RCC2, KIFC3, PDIA5, SRP68, AP2M1, SMU1, MTDH, MPHOSPH10, ANKRD50, MYBBP1A, ABCD3, CABLES1, TAF2, RBM33, PHF10, ERI1, CDC20, MED14, FAM13B, TBL1XR1, SDCBP, SUPT16H, AURKA, WDR55, PRDX1, GAPDH, RPL18, DDX5, WDR3, SUCLG1, DDX10, MICU2, CHAF1A, HELLS, SETX, RAD54B, MCCC1, EXOC2, HSPA8, UTP4, XRCC6, UFL1, BRCA1, CCDC137, FARP1, JPH2, CETN2, FXR1, EXOC3, PLEKHF1, TMCC3, CETN3, HACL2, CAMSAP2, TAF4, IQSEC1, SEC61B, FLYWCH2, TNFAIP1, RPL34, SRSF10, YWHAQ, EIF2S2, SF3A3, RPS10, NFIA, CEP131, HSPB1, AP2A2, BCOR, SURF6, EPB41L5, PAPOLG, ARAF, TADA1, RARS1, TSLIG3A, POLR2E, KLF16, PLEKHA2, FLNA, RPAP2, TOR4A, SRP14, NOP58, BRD9, ANKRD17, CCT5, YTHDF2, CAPZA1, DCAF13, CLIP2, GTF2E1, MAP4K4, TAOK2, UBTF, CDKL5, FAM32A, DDX3X, PRPF3, RNPS1, RPS19, SCNN1D, RRP7A, H2AC6, PRC1, ATP5PO, CAPRIN1, PIP5K1A, GATAD2A, RPS14, EIF4B, WDHD1, RSBN1L, TECR, HOXA5, C11orf58, PARD3, SPOUT1, NOP14, PPFIA1, TRA2A, MFAP1, OSBPL3, ZGPAT, RASAL2, XRN2, PSMA5, ELOB, RALBP1, HSPA6, SMARCA4, SLC25A13, BPTF, TDRD3, DIDO1, NPM3, FEN1, RPL13, TAF13, ILKAP, AHI1, PCBP1, SUGP1, CMTR1, PKP1, FAM50A, THOC5, PRPF40A, SRPRA, ENY2, HSPD1, YME1L1, TCEA1, LRRC59, HSP90AB1, LARP7, MRPS31, PRPF4, RBM27, RALGAPA1, SRSF5, FUS, STAU2, EEF1E1, SCML2, UBN1, RPS8, PCBP2, RPL22, OGT, NOL7, RBBP6, MED27, SP2, CD2BP2, KANK1, EZR, CHD2, RFC3, CEP164, IK, ATRX, CEP55, DDX49, RPL30, TYK2, RPS12, TRIOBP, CDC5L, PHTF1, DDX60, FAM133B, POLR1A, MAP4K3, EIF5, RALGAPB, SMARCB1, NUFIP2, SMAD2, COPA, DTWD2, PKN2, SGF29, ZNF609, ATXN2L, HDGFL2, EIF2B4, NOP56, HSPA5, DDX47, NIFK, ZFP91, RAB34, SUPT3H, RPL26, VIM, SACK1D, STON2, KIF23, CASC3, ALDOA, HNRNPUL1, SMOC1, BYSL, SMC2, CPT1A, MSN, RPS27L, RAB11FIP2, PC, DNAJB6, EIF3I, MAP7D3, NGDN, CSDE1, G3BP1, FARP2, PRCC, RPS27A, CDK9, CDK12, NBN, NUCKS1, MED22, MSH6, RPL18A, LUC7L, SFSWAP, DDX27, GRAMD2B, SH3BP4, GPKOW, GRWD1, KTN1, EMD, RPL6, DYNC2I2, NKAP, TMCO1, TOP1, DNAJA1, DDX41, HADHB, HSPA1A, MNAT1, EXOC7, RPL15, SRSF2, LYAR, RPL36AL, SF3B3, DNTTIP2, CHD6, MED1, POP1, PRR11, ACIN1, RPUSD4, KLHL7, H2AZ2, KAT7, SCNM1, MINK1, SCAF1, SF3B1, RFC1, KIF2C, AFF4, RPS27, SMC4, CWC25, EIF4G2, RPL8, YY1, SART3, SLC27A4, LUZP1, CLTC, MYO1B, ACACA, AKAP9, RBM25, RSRC1, GATAD2B, SNX33, DDX17, CIRSR, CCNT1, CENPF, RPS19BP1, SMARCA5, ANKRD12, THOC2, SRP9, EDF1, MRPS9, ASCC3, RPSA, HNRNPF, SACK1H, GNL2, RPS11, SQSTM1, PCM1, PSIP1, CSRP1, CTR9, UTP3, ZNF281, MICU1, POLR2B, ANKZF1, SFPQ, EIF4ENIF1, POLR1F, FARSA, H1-5, ATP5F1C, MED20, CDC7, RPL5, MECP2, IFRD1, PABPC1, LAS1L, UPF2, MYO1E, RPL9, EXOC1, SERPINH1, GPALPP1, SQOR, FABP5, PHF6, HNRNPC, CLK2, COBL, DIP2B, RPL24, TUBG2, TNK1, ANKHD1, SPTY2D1, H1-2, RPL37, C2CD5, USP6NL, POLR1B, RPLP2, PDS5B, SUB1, UQCRQ, TUFM, ZC3H18, SLU7, SNRPD2, ESYT2, AATF, MAP7, HMGB1, TGS1, FAM111B, WIZ, JAK1, NIPBL, LDHA, G3BP2, SCAF11, AQR, WDR48, XAB2, DNAJC9, JPT2, NF2, ZNF24, ZNF207, PRPF18, YWHAZ, NOLC1, PCLAF, RPL10, TRIP12, PTRH1, LTV1, C19orf53, KPRP, KIF14, PRPF6, CCDC174, DHX30, JUNB, LSM12, TSPYL1, ATP2A2, PRPF31, SLC35E1, UBAP2L, FMNL2, LRWD1, RPL37A, ARHGEF2, RPL35, ANKRD26, UQCRC2, RPS2, RAB11FIP5, TUBA4A, JPH1, GNL3, RPL26L1, HSPA9, IMP3, BAZ1A, SDAD1, EIF2A, TRA2B, SPATS2, PNN, FTH1, RPL4, TCP1, RFC2, RPL13A, PPP2R2A, KARS1, RPS26, CEP78, FXR2, ZMYM1, EXOC4, RING1, DSP, MED17, ATAD5, CACTIN, H1-1, TTC17, THOC7, PRDM10, PKP3, NHERF2, PHTF2, ZC3H14, CLSPN, MCM7, PSME3, TAF8, FAM76B, RIOK1, UIMC1, PRRC2B, MED21, DHX38, UPF3B, MCTP2, BOP1, CEP170, TANC2, FBXO28, RBM14, SLC7A5, GTPBP6, PRRC2A, EXOC6, CAMSAP1, CCT6A, RAI14, SLC25A3, CPSF7, CAVIN1, MAP2K7, KLF5, GTF3C3, BAIAP2L1, MATR3, CDCA2, TBL2, MED7, TCF25, SPICE1, RBBP7, SELENOH, GTSE1, MED4, TULP3, WDR77, MORC2, PLK1, CKAP4, MRPS12, TOE1, ANKEF1, GTF2H1, PPIL2, TAF5, AHCTF1, PRPF38A, CAAP1, CKAP2, RPS6, UNC45A, MRE11, HEXIM1, SERBP1, TMCC1, ELOA, FRG1, NOS1AP, AP2A1, DNAJA2, HSP90AA1, DDX46, SYNE1, FNDC3B, AHNAK, SP110, BAG2, EIF5B, KIF18B, TRAM1, SLC25A5, EIF3C, OBSL1, SRSF4, NOC4L, CCT7, CWF19L2, NFKB2, SMARCC1, SENP6, MAGED2, ABCF1, ZC3H15, AP3B1, NKTR, H1-10, SGO2, AP2B1, PHETA1, EIF3H, PAXBP1, ARHGAP26, NPM1, TAF5L, HMGXB4, OSBPL8, RAB11FIP1, S100A10, MYO5A, PHF3, KPNA2, CTTN, MRPS17, MED13, TFIP11, TAF10, DTX3L, TAF1C, PPP1R12A, BMS1, ARL6IP4, CHERP, RPL11, SRSF1, EIF2S1, RAD50, RPAP3, VAPB, SND1, NMT1, FSAF1, SNRNP200, CCT4, RPS9, PGK1, TOP2A, MELK, ZNF148, MAP4, ZBED5, NUMBL, PHLDA1, ZC3H7A, DGKD, PPP1R10, PFN1, MED6, YTHDC1, PNO1, GPATCH8, TCOF1, AGAP3, EIF3B, MTA2, TBL3, EXOSC3, MED18, SON, MYO1C, CCDC59, GADD45GIP1, TAF3, PPIL4, RPS25, URI1, NOM1, AAK1, GTF3C5, DEK, PRPF8, ARHGAP10, MTMR1, ZFC3H1, CCT8, AP3S1, DDX24, CCDC12, TRMT10C, CDK5RAP2, ZNF385A, RPL27A, MAPKAP1, SRRM1, MED12, DDX52, MEAF6, MTMR2, NSD3, IPPK, PBXIP1, OTUD4, AIMP1, TADA2B, HMGA1, ZRANB2, MAP7D1, KIFC1, SF3A1, CCT3, TAF6, TAF9B, EIF2S3, TAF1, HMCES, RUVBL1, ZMAT2, PES1, MED30, TUBB6, RPS18, GFOD1, MIDEAS, TAF6L, TCF12, HMMR, IQCB1, ACSL3, CDCA5, RRP12, SMC1A, TNRC6A, EIF4A1, RPL31, CTNND1, ANKRD11, NCAPD3, PRKDC, CDC73, CTNNA1, PFKM, POLR2M, PRKAR2A, CCPG1, TRRAP, LGALS1, DPM1, GTPBP4, GOLGB1, RPS20, PCNP, CCNL2, YTHDC2, NOL10, EEF1G, VANGL1, THRAP3, REXO4, ZNF552, ORC2, EP300, BLM, CCN1, MED29, EIF3G, CHD1, RRP1, SGPL1, POLR2C, THOC1, NOP53, HNRNPU, BMP2K, NDUFA13, RRP36, TTK, FMR1, DAXX, ZBTB1, RBM17, DYNC2I1, MED15, DNTTIP1, BAIAP2, RPL10A, FAM13A, RACGAP1, PDAP1, LMNA, PPP2R3B, GTF2H2C, AFG3L2, VPS4A, SFI1, C1orf35, EXOC6B, CC2D2A, PRMT5, NOL6, NRDE2, CCDC47, CMSS1, GALNT2, USP1, LPL, BUB3, CHD4, MTREX, SRSF6, EXOC5, RPL21, TTLL7, EIF3A, POLR2I, CDC6, SART1, LSM14A, TAF7, FUBP3, SNCA, RBMX2, CSNK2A2, ARRB2, UQCRH, TANC1, MCM3, DDX56, H1-4, RPL28, MYCBP2, TAGLN2, REPS2, NOB1, MORF4L2, GOLGA2, FBL, IMP4, ODF2, PFKFB2, MAT2A, PFKP, ALPP, CAVIN3, DDX42, RPS3A, MED28, RABL6, MSL1, NEURL4, SF1, MCRIP2, EIF4A3, PPM1G, HBS1L, RAB8A, NOPCHAP1, BUD31, RPL3, MECOM, H2AC14, CEP350, ZNF638, PNPLA6, PRKCI, BCLAF1, CABLES2, PGAM5, IQGAP1, CCNT2, AGK, PPIP5K2, PPP2R1A, NHP2, ASPH, CFL1, CDK1, RPP38, TMPO, RPS5, FAM120A, SAP30BP, RPLP1, UBAP2, PALS1, SRGAP1, ECT2, SNRNP27, PRPF38B, TAF7L, PSMD4, DARS1, PSMD3, CBX8, BRD7, PIK3C2A, PELO, GTF3C1, CLASRP, DDX18, PRP4K, ABCF2, RPS4X, DSTN, POLR1C, TIMM50, ATP5F1B, MTCL1, ATF6, MED8, ADAR, CDK11B, NKIRAS2, KIF2A, SLC25A1, GULP1, DDX1, ABT1, EFCAB7, H2BC14, RP9, SRSF3
